Paper: PMC4427573
Gene lists read by software from the paper's tables and supplementary files (Rummagene). Names were converted to human gene symbols, whatever the organism studied; row order is not kept.

Column: v1.xml-Table_5-Zhu_et_al_2011
Genes (5): NOLC1, DPY30, ADAR, HNRNPU, ATP6V0E1

Column: v1.xml-Table_5-Iterative
Genes (9): RAB10, SPCS2, UBC, MATR3, SPCS1, TMBIM4, RPS3A, SUMO2, OAZ1

Column: v1.xml-Table_5-Score
Genes (9): RPS3A, UBC, OAZ1, SPCS1, SERP1, SPCS2, SUMO2, TMBIM4, MATR3
